Paper: PMC6776613
Source: Rummagene, which extracts columns of genes from supplementary tables. Genes are given as human symbols even where the study used another organism, and not in the table's order.

Column: Table_4.XLSX-Supplementary_Table_4-Unnamed_10
Caption: frequent mutations observed in our cohort are also consistent with results reported by TCGA (**Supplementary Table 4**)  Click here for additional data file
Genes (835): ARFGEF3 OR6C6 ZNF462 ZNF841 FTO CDH2 ZNF701 SLX4 SCARB2 MPDZ MYT1L DPY19L4 TBC1D1 FASTKD2 DRP2 TACR1 PTPRR ZNF626 ADCY10 MUC19 TASOR2 ILDR2 DSP APPBP2 TTN HMCN1 PCDHA1 ARHGAP35 HOXA11 ZNF14 NMUR2 RASSF6 CSMD1 PIWIL1 MREG PRDM1 PRTG MACROH2A2 MGA TAB3 ANKRD7 LNP1 ZNF568 IWS1 KIAA0825 GRM5 NALCN KPNB1 OR1S1 ARRDC5 FLRT2 RBAK GOSR1 RASAL2 PAX3 OR6C3 SLC4A1 SNTB2 ATP1A2 OLR1 SMC1A POSTN NRXN3 OR5T3 PTPRC ZNF420 PTPN14 GABBR2 SSTR2 ZNF662 SPECC1L CCIN STRN ZNF273 ZNF569 HERC1 POFUT4 NAT10 LAMC2 TUBA4A OR51F2 TXLNG MFSD6 PRAMEF12 OVCH1 DCANP1 RNF31 KCNMA1 SEC62 PTHLH EIF3F ZNF521 RNF216 SCAMP1 FLG ARID4A ACSL6 STK32B PPFIA2 SAMD15 ZNF519 DDX47 KBTBD2 C2CD2 TNS4 SCEL SPTA1 AASS FREM1 AHNAK OR8U3 ADAR ZNF616 MAP3K19 OR6C70 MRGPRD ITGAX RYR1 CAPN6 CHSY1 TGIF1 MYBL2 AMIGO2 NSD1 ILK RC3H1 RHOBTB1 STAU1 SLC2A7 LRRK2 MCMBP SLC22A4 OPTN SON CYP4F3 MAP2K4 NCAN MUC6 CHST12 RFX4 OR7C2 PRRC2B ZNF675 NLGN1 MROH8 UNC80 ADGRL2 SCN9A ZNF92 ZNF345 MUC5AC GK2 PLCL2 SFXN5 KIF3B MUC3A CENPN PCDH7 RALGAPA2 ZNF343 PHC2 TEX13A UNC13C EXPH5 CD69 ANKRD29 ADAMTS16 BANP ZNF556 TMEM123 DNAJC3 KIF13B CALD1 ZNF629 EPS15L1 NCAPD2 MORC2 NPRL2 ZNF433 RNF213 BTNL8 SNX19 BTN1A1 ATP10A BTBD1 EIF3A ANKLE2 OR5F1 FBN1 CSPP1 ZNF549 TRUB1 FOXRED2 ADAM29 PTPRU EPC2 MIA2 MYH1 FAM120B THAP9 ZNF235 SUPT6H SEL1L3 SERPINB10 APC CCDC125 ALPK2 CCDC8 ZSCAN22 ZNF551 HFE CACNA1D TSPEAR YY1 RSF1 BNC2 INSYN2A OR4Q3 CHD4 OTUD4 DMGDH MBD1 PRDM2 PRG4 EIF3B DGKA ZNF254 ZNF471 PHC3 TMEM74 DCAF6 DUSP18 SAMD5 ZNF483 LAMA2 MTHFR DLGAP1 HPS3 PRSS3 ANO3 ZZEF1 MAP1A SLC6A7 ZNF418 SCML2 HECTD4 GAB1 PDE4B BRD3 ZNF783 PIKFYVE VWF IQCB1 KIF20B TRIM60 KRTAP5-10 GALNT11 SNTG2 SLFN12 RBM33 ZNF112 ZNF654 PRMT9 OR11H4 ZNF726 NCOR1 RRM2 TXNDC2 DLG5 GIGYF1 RYR3 WEE2 CD226 SPTAN1 LDHAL6B ZSCAN5A DBX1 ZNF429 PKD1L3 CSDE1 NLRP2 ZNF267 ZCCHC8 DAB2 GLI1 PRKCB BIRC3 CDC7 KRTAP26-1 DNAH9 RBM27 UBR4 C5orf22 ZCWPW2 TCHH ZNF678 XDH THOC5 FLNB NNMT CLSTN2 TMEM106B ZSCAN5B NHSL2 KRT2 CLCA4 ZFPM2 OR10Z1 NETO1 TRO CRNN INPP5D LETM1 RCC2 TENT2 MID2 PALLD ZNF586 STAP1 KCNH1 LDB2 PEX1 ZNF442 MUC16 ACAN ZNF548 CNGA2 NEB RPRD2 ZNF90 PEG3 CDC20B ZNF878 RELN COCH GLOD5 DSC3 EPB42 DDI2 USP6 MICAL2 ZNF546 ARID1A CCDC63 ZNF180 TBC1D9 APOB CMTR1 OR10G7 MAP3K4 KRABD4 DCPS POTEA USP9X NUFIP2 ZNF808 OR1F1 NSD3 SULF1 OR10G8 ZNF195 FAM234A ZNF646 OGDH DNAH17 ARHGAP36 BLTP3A CD96 RP1L1 GTPBP1 ZFP28 ERICH1 ERCC6L FCRL2 TCF20 ZFP62 CYLD LNX2 MEIOC SPAG5 EEF2K KDM4C CDK12 DSG1 MOCS1 ZC3HAV1 PRKD1 CHAMP1 GPR155 CBX4 UBQLN3 MYBPC2 ZBTB44 OLFML1 CCDC30 FAM47C IAH1 IDH3A CYTL1 CTAGE1 ZNF107 VPS35 ZNF891 ZNF595 UBXN8 RBM25 ATP9B ZNF596 NEK1 ZNF530 PRSS1 KRAS RAB3GAP1 DDIAS ELOA OR5AR1 JAG1 EIF4G1 ATP8B4 CSNK2A1 SLC37A3 C2CD5 DCAF1 TGOLN2 ZNF682 IGF1R PIP4K2C CACNA1E DYRK1A RNF40 MATR3 SLCO4C1 SEMA3A SLC4A4 SLC8A3 DCBLD2 WDR7 RAB23 SYNE2 OR2G2 SACK1C SAXO5 SIDT1 RPTN TMED6 ZNF304 OR2AG2 TRAPPC8 AMZ2 MNMIP1 TLR5 ZFP82 PTPRD USP11 SSX5 PNMA5 PTBP2 ATM UST LRP1B KRT3 PAPSS2 ZNF506 CHRM4 RAET1G LPA DHX57 ZNF695 E2F3 SNU13 CCDC6 PKD1L2 RAP1GAP2 MRPL2 PKDREJ ALMS1 DNAH10 CCL28 PARP2 ADAMTS9 ZNF850 IGHMBP2 LILRB4 COL5A2 SERPINA4 KLHL9 RAPH1 ZNF48 MYNN ZNF679 MTMR4 ZNF514 H2BC14 CNTNAP5 TACR3 FCAMR PDIA6 LYG2 CMC4 PCDHGA5 ZFPL1 NRP2 OR2A14 ZNF721 ZNF627 ADGRV1 DSEL SERPINA11 TLN1 DPP10 CEMIP SLC26A8 PGPEP1L L3MBTL3 SSH2 NASP ABCA7 SEC24B FANCD2OS BIRC6 MEX3C ZNF600 ZNF117 STIP1 ZNF676 SLC44A1 TMC5 PCCA ROBO1 ZNF816 GAGE1 CFAP54 ARMH3 CACNA1I DPYD PMS1 OPTC ZNF211 ZNF79 ALG1 CBL SLC47A1 CPEB2 HTT CFAP144 CATSPERG ZMAT1 UTY MYO1F PFDN1 MYO5B KIF22 JHY ZNF680 TBR1 AKAP9 EHF MUC4 MTCL1 CPAP FGA RPS24 MAST1 FBN2 PIGS DCT IQGAP3 BDNF AMOTL1 SGK1 PPM1J DNAAF1 ARHGEF11 MTREX ABCB10 PTPRZ1 CLEC4F SCCPDH ATP11C ZNF486 RET RBL2 GEN1 ZNF253 GRIK1 ZIK1 MAP3K8 ADD2 MRPL24 DMXL2 OR8D1 DMBT1 PMP22 SRRM2 USP29 MCMDC2 ZSWIM6 DNMBP DOCK3 OPRPN TENM2 METTL16 TTC14 PCLO REST TEP1 ZNF257 OR56A3 ZBTB38 HRC EXOC2 MFGE8 DCAF13 UBR3 SCN1A ZNF93 ALPK1 NFYA SYNE1 FRAS1 ZNF518B MCU PDCD11 ZNF543 RAB41 ZNF33A NBEA ZNF416 QRICH2 OR52R1 FAT3 DNAH6 UBAC1 ZNF3 RBMX MALT1 TAF1 MTA3 ACHE KCNA4 SYNRG PERM1 KIF21B ACTL7A GALNT6 ZNF714 TMEM185A CNTN6 TBC1D22B HARS1 CRYBB1 ATP2B1 ZNF91 ZNF780A ZNF138 INTS3 EXOC7 SHANK1 TUBGCP6 ZNF331 CILP C1S DYTN ESR1 LPCAT4 CDC27 ZNF25 SP110 DNHD1 ANKRD30A AFG2A OR51A7 DFFA ADAMTS17 SETDB1 LMLN DIDO1 ABCA10 ARMH4 XPNPEP2 SLC60A2 SMAD5 CORO1B KCNQ3 NBPF3 GUSB DDX31 OLFML2B ZNF716 DNAH8 ABCC10 PPP1R9A MYC BSCL2 WDR1 ZNF208 DNAJC14 ZNF398 KLK4 MAPK1 TPX2 OSBPL10 RBM23 TRPC3 CYLC1 TSPOAP1 PRICKLE1 RBFOX2 ZNF534 ZNF648 SPTBN5 NF1 PGM2 TMEM132D GARIN1B OR6C68 PHF3 PSG6 CAPRIN1 OTOP1 KCTD14 NDST3 GJA10 PPFIA3 PAFAH1B2 ZNF583 CDH1 SACK1B IFRD1 DYNC2H1 OR14A16 TRAP1 ZNF772 FAM47A RAB39B MAEL NT5C2 MOXD1 SLC25A5 LCT SCN4A MYO10 CDC6 VLDLR SALL1 FBXO3 SLC52A2 MAGEC1 FOXP2 KLRC1 CCDC102B MARK2 CASP8 CDON COPRS TTC7A RBM6 SLITRK1 ERCC6 BDP1 NCCRP1 RP2 PPP2R5E OPRK1 MRPL45 KRT72 ADORA2A SPON1 HACD4 MTUS2 ALK UBE4B ZNF804A RSRC1 NNT C5orf15 SLC16A1 OR52B2 MRGPRX3 TAF4 ZNF552 TLK2 PLEKHG1 KERA AFF2 USH1C DRD2 CCDC150 ADNP2 TMEM43 CELSR2 APOL2 ZNF766 DENR CADM2 TG PCNT SLIT2 RPH3A PPIP5K1 RUBCN TCERG1L TTC6 RUNDC1 ZRANB3 CRYBB2 RETREG3 CALHM5 CACNB2 RANBP2 LRP2 FRMPD3 FBXL13 ZNF813 OR2AK2 DNAH7 OR5T2 ZNF256 PIGG SLC4A7 COL4A2 PAPSS1 BMP8A MDH2 CEACAM18 SLC28A3 TUBB4B UBE3A DICER1 PSMD5 RRN3 SLC27A3 UROC1 ZNF613 BCL11A
